Gene lists read by software from the paper's tables and supplementary files (Rummagene). Names were converted to human gene symbols, whatever the organism studied; row order is not kept.

Genes (137): RORA, RGS2, CST7, GYPC, CD22, CEBPD, BCL2, DUSP2, CD2, CLEC7A, CCL4, SPIB, IL7R, VPREB3, CXXC5, CD7, CD79B, LGALS1, BCL11B, TNFSF13B, PIK3IP1, NUCB2, CD74, CEBPB, MTSS1, ARL4C, CCR7, GNLY, NKG7, BANK1, SMIM14, NOSIP, KLRB1, CFD, CYB561A3, COTL1, PSAP, MAL, IGLL5, TYROBP, FCRL1, SAMD3, TYMP, CD3E, S100A11, S100A6, CD8B, CD14, FCER1G, MNDA, NIBAN3, CD3D, CTSS, CD69, BRI3, GZMM, AIF1, MS4A1, SNX2, LCK, CD247, CD72, BLK, CYBB, PAX5, MCL1, YBX3, IL32, CD27, RALGPS2, CSTA, MZB1, DUSP6, CCL5, FTL, MEF2C, CD79A, COBLL1, LGALS2, GZMK, STXBP2, S100A9, SLC11A1, LILRA5, FGFBP2, S100A8, TP53INP1, ETS1, SERPINA1, C12orf75, IFITM3, LDHB, CD3G, GZMB, KLRD1, GRN, MAFB, PRF1, EAF2, LAT, FCER2, MS4A6A, SYNE2, S100A12, ITM2C, PDLIM1, SPOCK2, CST3, TNFRSF13C, LEF1, SPI1, FGL2, TCF7, HVCN1, FCN1, VCAN, TCL1A, NAMPT, KLRG1, CD37, IRF8, GIMAP7, LST1, TCF4, OXNAD1, GZMH, AFF3, CD8A, LYZ, CD40, ITM2A, P2RX5, MARCKS, SAT1, GZMA, TSPO, FTH1
Column: mmc2.xlsx-Table_S2-Unnamed_6

Genes (147): PRDX2, LAT, CD2, RORA, TP53INP1, PDLIM1, HLA-DQB1, BCL11B, VCAN, CST3, TRAT1, RALGPS2, TSPO, SERPINA1, LGALS1, SAT1, S100A4, MZB1, CYBB, RPS18, VPREB3, AFF3, RPSA, EAF2, FCER1G, FCRL1, EFHD2, MAL, TCF4, IGLL5, GZMB, LCK, TRABD2A, YBX3, LYZ, CD3G, HLA-DRB1, FCER2, GZMK, CD79B, S100A11, HLA-DQA1, RPS4X, HLA-DRA, S100A12, FCGR3A, FOXP1, CCR7, CD37, FCN1, HLA-DPA1, PEBP1, COTL1, CD14, NPM1, GRN, GYPC, RPLP0, ETS1, CD22, RHOH, TNFSF13B, S100A6, CD3D, NIBAN3, BLK, SMIM14, CXXC5, CTSS, AQP3, PSAP, HLA-DMB, ADAM28, BASP1, ITM2C, MS4A7, AIF1, P2RX5, STXBP2, CFD, IRF8, MNDA, RPL3, CD72, LEF1, CYB561A3, SNX2, NOSIP, BANK1, CD8B, TCF7, CTSD, MS4A6A, LGALS2, CD79A, IL32, TYROBP, MYC, CD74, LILRA5, RPS5, PIM2, CD68, PAX5, STK17A, DUSP6, NUCB2, MAFB, SPI1, CD40, CD7, S100A9, HLA-DRB5, IL7R, NELL2, TYMP, CEBPB, CD3E, FTH1, FTL, OXNAD1, SPIB, IFITM3, LST1, RGS1, SPOCK2, HLA-DQA2, OCIAD2, FGL2, RPS6, TNFAIP3, MS4A1, ITM2A, MEF2C, HLA-DMA, CD69, LTB, LDHB, GNLY, S100A8, CD27, BRI3, TNFRSF13C, CEBPD, COBLL1, HLA-DPB1, TCL1A
Column: mmc2.xlsx-Table_S4-Unnamed_6

Genes (147): PSAP, P2RX5, HLA-DMA, FKBP11, CXCR4, INPP4B, DUSP6, MCL1, CD22, BASP1, LYZ, AFF3, RGS1, SPIB, FTH1, CD37, MS4A6A, IRF8, KLRG1, SMIM14, CD3E, CEBPB, MAFB, BRI3, CD3D, IFITM3, SERPINA1, LGALS2, SNX2, IL32, CD68, YBX3, NIBAN3, CD28, CD72, CCR7, HLA-DPA1, HLA-DMB, LST1, SAT1, FCGR3A, BCL2, EAF2, CD27, RPS18, MEF2C, CD3G, VCAN, SYNE2, S100A12, GZMB, RPS4X, NOSIP, FGL2, CD79A, CST3, STX7, LEF1, ITM2A, TPD52, CYBB, CD79B, NELL2, FCER2, LTB, PRF1, CTSD, LYAR, TNFAIP3, HVCN1, FCER1G, IL7R, TYMP, FCN1, TNFSF13B, LCK, CDC14A, IGLL5, MNDA, CCL5, STXBP2, CENPK, CYB561A3, FTL, CD6, CFD, AQP3, CD74, LILRA5, TYROBP, LDHB, TRAT1, PEBP1, HLA-DQB1, S100A6, HLA-DQA1, VPREB3, TSPYL2, MTSS1, PDLIM1, SPI1, GRN, HLA-DRA, HLA-DPB1, FCRL1, CD14, MAL, PDE3B, LAT, RALGPS2, CD7, TNFRSF13C, S100A11, COTL1, RGS10, S100A8, S100A9, CD8A, S100A4, TP53INP1, DUSP2, CD2, TCF7, TCF4, CTSS, FCRLA, TRABD2A, MZB1, TSPO, GAPT, MS4A1, CD8B, NUCB2, BANK1, CEBPD, LGALS1, NPM1, HLA-DRB1, GZMK, HLA-DQA2, EFHD2, CD69, RPS12, TCL1A, AIF1, GZMM, HLA-DRB5
Column: mmc2.xlsx-Table_S5-Unnamed_6

Genes (148): CD247, CD8B, TP53INP1, TSPO, NUCB2, CD14, BASP1, LILRA5, RPSA, MS4A6A, S100A11, FTL, DUSP2, CCR7, IRF8, APLP2, MAFB, VPREB3, FCRL1, HVCN1, WARS1, MARCKS, CD72, C12orf75, TNFRSF13C, P2RX5, HLA-DPB1, FGL2, PRF1, IFITM3, CD69, COBLL1, RALGPS2, GZMM, CD74, HLA-DQA2, ARL4C, FCN1, TNFSF13B, EAF2, SPI1, VCAN, ADAM28, HLA-DMA, NOSIP, KLRB1, NIBAN3, LST1, S100A9, FTH1, AIF1, FCER2, GZMA, CFD, TRAT1, ETS1, CD79A, TCF4, PIK3IP1, S100A12, CD79B, HLA-DPA1, CD37, CXXC5, HLA-DRB5, NKG7, MTSS1, HLA-DQA1, CCDC50, SNX2, SAMD3, LEF1, MZB1, FGFBP2, HLA-DMB, CCL5, IL7R, STXBP2, SYNE2, AFF3, SAT1, SMIM14, MCL1, CTSS, HLA-DRA, CST3, LYZ, CD22, CD3E, MEF2C, PSAP, LAT, OXNAD1, HLA-DQB1, SPIB, HLA-DRB1, LGALS3, CYBB, LCK, CST7, GZMK, YBX3, NCF1, MPEG1, BLK, BRI3, BCL11B, IL32, BCL2, GRN, FCER1G, TYROBP, CD3D, KLRD1, KLRG1, CD27, S100A6, S100A8, MS4A1, SLC11A1, LTB, COTL1, MNDA, CD8A, GNLY, ITM2A, IGLL5, CCL4, LDHB, CD2, GZMH, SERPINA1, CD3G, DUSP6, TCF7, CEBPD, CD7, PDLIM1, LGALS2, CD68, GZMB, RORA, CEBPB, PAX5, TCL1A, MAL, TYMP, BANK1
Column: mmc2.xlsx-Table_S6-Unnamed_6

Genes (416): PRIM1, KRT23, FCRL3, CD8A, MAGEH1, FPR1, RPH3A, CD96, CSF2RA, IMPA2, EOMES, SLC39A10, NCOR2, SYTL2, FPR2, QPCT, BTNL8, ST6GALNAC2, GALNT14, CD3G, CENPK, GZMB, PVRIG, FBL, NIBAN3, LY9, PLXDC2, SH2D1A, SLC22A15, LAX1, GPR183, OLAH, CD22, NCR3, THEM4, CNTNAP3B, MTARC1, NFIL3, PYGL, RPL34, ZNF30, NMT2, OXNAD1, NOC3L, CD163, SCML1, BIRC3, IRAK3, ZNF329, CEP78, AP5B1, XCL2, FCRLA, CD81, MICU3, GPR171, HSF5, GATA3, HP, SETBP1, RRAGD, AMIGO2, ENO2, KIF3A, MMP25, RPL22L1, TSPAN13, FHIT, TNFRSF17, GPR18, CYP4F2, IGF2R, ZNF600, DAAM2, BMX, PEBP1, TARP, PPP1R16B, P2RY10, ITM2A, HINT1, PTPRCAP, ATG16L2, CD28, MBOAT2, TCL1A, CRY1, CD40LG, IL7R, CEBPD, C12orf75, NPL, CREB5, SIT1, GPR174, TESPA1, ATF7IP2, CD69, GPX7, KBTBD8, PADI4, CD7, CLEC2D, KLRC2, EID3, ZBTB25, SEPTIN1, KLRD1, SLAMF1, IKZF3, OCIAD2, KLRG1, VPREB3, ZBTB41, ID3, BCL6, TCN1, LSR, TRAPPC2B, MMP9, PDCD2L, MGAM, CHI3L2, IL32, CXCR2, RBP7, NOG, TOMM5, UBASH3A, SUPT3H, PLPP5, CCR6, ABLIM1, RPL31, SNRPD2, LAIR2, LRRC4, ZAP70, SOD1, GLT1D1, CD83, CXCL1, MS4A1, PKIA, CXCR3, S100P, DENND11, PTPN4, TMEM14A, RLN2, KLRC4, CCNJL, EBF1, RPS7, PNOC, IL21R, GNPDA2, TMEM263, PRKCQ, CDC25B, S1PR1, ICOS, ADGRG3, TECPR2, RCAN3, IMMP1L, SKAP1, CRYZ, ORM1, ZNF571, DDHD2, BACH2, COX7C, THEMIS, SH2D2A, DUSP2, FRAT2, TGFBR3, FLT3, CYP4F3, AKR1C3, VNN1, NRBF2, STRBP, ARG1, WDFY3, ECHDC3, PCED1B, TRIB2, ETS1, CTSW, TC2N, ACSL1, TRAT1, CEACAM4, FBLN5, INSC, ENPP4, STAT4, DBF4, SIPA1L2, ADTRP, CA4, PLEKHG1, IL1R2, RRP15, PROK2, RPS4Y1, TDRD9, KCNJ2, TNFAIP6, DGAT2, ZNF516, SLAIN1, SLAMF6, LAT, MME, FFAR2, GPAT3, TMEM121B, TMCC3, RSL24D1, PGLYRP1, DGKA, KLRF1, PKIG, STAP1, EPHX2, TLR5, CD3E, METTL18, SLC41A1, MSH2, PASK, COX16, CARNS1, ABHD5, CD52, FCMR, BOLA3, CD79A, CCR7, CEACAM8, BTLA, LRRN3, RHOH, CD160, HACD3, DAPK2, CYSTM1, CD19, ZCCHC18, ZNF792, AQP9, TRMT13, LRRN1, IRAG1, BST1, LTB4R, TBX21, FRAT1, MLLT3, FCRL1, LDHB, GZMA, CLEC4E, ZNF382, CAMP, TBC1D4, TAFA1, REM2, TPD52, FCER2, GZMK, LCK, MCEMP1, SNURF, IRS2, MAP4K1, LOC400499, TIGIT, KPNA5, ZNF83, ZNF439, CD72, LIN7A, RNF24, BLNK, FAM169A, SERPINI1, BEX5, CETN3, CCDC50, NR3C2, DACT1, FLT3LG, IL1R1, CD5, TPST1, AGPAT5, C12orf57, TM6SF1, C10orf143, BANK1, ZFP62, CXCR1, BEX2, FAM171A1, REPS2, MORC4, ITGB7, LRG1, RPS17, AMIGO1, ITK, ZNF32, CD3D, CAMK4, PHC2, RPL35, CDA, RRAS2, ROPN1L, PRKACB, CNTNAP3, SIRPB2, ZNF84, ZNF256, NLRP12, NAP1L2, ELANE, ZNF260, GZMM, MAL, DPP4, IL24, NR1D2, HLX, GSPT2, WLS, SELENOM, IL13RA1, SIGLEC5, BCL11B, KLRB1, SBK1, PYHIN1, BEST1, NKG7, DIPK1A, SLC26A8, POLR2K, DEFA4, CMSS1, NAP1L3, ASF1A, ORM2, TLR2, ZDHHC23, PRRG4, MRPL1, KLRC3, SH3RF3, ADM, VSIG1, ARL4C, LBH, CFAP36, TLE5, TMEM267, DMAC1, BIN1, TLR4, NCF4, ANXA3, PIK3C2B, MPO, GPRASP1, MANSC1, KCNJ15, CD27, FKBP5, OXCT1, ZC3H12D, SIDT1, RAB30, SMKR1, PARP15, KLF12, B3GNT8, TRMT11, SLC11A1, CD177, ZNF831, NELL2, DYRK2, TCF7, NAE1, TMEM91, CD200, PLEKHA1, GCSAM, DYSF, NLRC3, RASGRP1, GRB10, SLC22A4, FGFBP2, GNLY, MEGF9, SPIB, P2RX5, IL2RB, GZMH, SACS, CD2
Column: mmc2.xlsx-Table_S8-Table_S8_Differential_genes_between_the_two_subtypes

Paper: PMC12166693
